Paper: PMC5788649
Gene lists read by software from the paper's tables and supplementary files (Rummagene). Names were converted to human gene symbols, whatever the organism studied; row order is not kept.

Column: oncotarget-09-2410.nxml--Gene
Caption: the transcriptomic networks that LI ncRNAs form with apoptotic genes (coordination values in Table **3**)  Expression coordination values between LI ncRNA and apoptosis genes in normal and malign part of the tumorAKT1AKT2AKT3ATMBADBAXBCL2BCL2L1BIDBIRC2BIRC3CAPN1CAPN10CAPN2CASP10CASP3CASP6CASP7CASP9CFLARCHUKCYCSDFFADFFBENDOGFADDFASIKBKBIKBKGIL1BIL1RAPIRAK1MAP3K14MYD88NFKB1NFKBIAPIK3CAPIK3CBPIK3CDPIK3R1PIK3R2PPP3CAPPP3CBPPP3CCPRKACAPRKACBPRKAR1APRKAR1BPRKAR2APRKAR2BRELARIPK1TNFRSF10BTNFRSF10DTNFRSF1ATRAF2XIAP
Genes (30): BAX LMNA HRK CTSH NFKB1 CTSV DAB2IP BCL2L11 BIRC5 GZMB TNFRSF10B FOS CYCS MAP2K1 BID ITPR2 HRAS JUN GADD45B MAPK1 BCL2 CASP3 PARP1 TNFRSF10C TNFSF10 KRAS BBC3 CTSK FAS GADD45G

Column: oncotarget-09-2410.nxml--Normal; oncotarget-09-2410.nxml--Malign
Genes (57): CASP9 CAPN2 CYCS TNFRSF1A AKT1 IKBKB BCL2 BCL2L1 BIRC2 IL1B MAP3K14 IKBKG PIK3R1 PIK3CD DFFA TNFRSF10D PPP3CC BID FAS PPP3CB PIK3CB PRKACB CASP6 ATM DFFB RELA XIAP CHUK BAX MYD88 CASP7 BIRC3 BAD PIK3CA FADD PRKAR2A AKT3 PRKAR1A CASP10 TRAF2 CAPN1 IRAK1 PRKAR1B AKT2 CASP3 NFKBIA PIK3R2 CFLAR IL1RAP TNFRSF10B PRKACA PPP3CA NFKB1 CAPN10 ENDOG RIPK1 PRKAR2B

Column: oncotarget-09-2410-s002.xlsx-Sheet1-Gene
Genes (1134): ARMC10 ISYNA1 CCN5 PPP1R16B DAB2IP RHBDD2 FRMD3 FABP5 MAPK13 MPC1 LAYN GFPT2 DPYSL3 LASP1 RGN EPOP GLT8D2 CDON ABCC3 ZZZ3 IGSF1 PCDHB14 HPCA SPIRE2 SASH1 SYNE3 ATP13A4 SMOC1 CTDSPL GPX7 STXBP5L NIPAL3 ARHGAP20 FBLL1 PRDM1 WDR45 KCNK5 CRYAB SFN ZDHHC11 MBNL2 TPD52L1 KLF6 KHDRBS2 ARMCX6 FAM47E TMEM45A TNS4 PGA3 KIT YWHAZ PRKCA PHF19 VAMP8 BMF TRIM54 NR1D1 HACD3 FOXF2 ASPNAT PRDX4 NOD1 GALE LRP4 LRRC4C NAAA RAP1GAP BEND7 NAB2 MLPH H2AC7 CD200 PYCR1 MTO1 SLC24A3 GSK3A FEZ1 NAV2 TMEM79 NRCAM RBP1 CCL18 RASD1 GRK5 FCGBP CDKN1A LGALS3 CRIP1 CDH16 MAP9 SCD TMEM267 VASN SMARCA4 VWA5B2 MREG MYO1E ATP11A TPR HADHB ABR F10 ILDR1 ECM1 CATSPERZ GASK1A ACY1 PDE1C DUOX2 BBC3 P2RY2 PMEPA1 ABCA6 CASP3 CHCHD10 FGF13 ROR2 ATP4A ADM TUSC3 HBD LCN12 CHI3L1 PGM5 FRAS1 TMEM129 ASXL3 TNFRSF14 ISG15 NELL2 IGF1 TMEM229B CKS2 PAQR6 IRAK2 GPRC5B TFCP2L1 NKX2-1 TMOD1 OTOS GPHN KSR2 LRATD1 C17orf107 MBOAT7 TIPARP ARL4D PLK3 IER2 CPXM2 LINGO2 RMI2 SOBP TNS3 KCNN4 ATP6V1C1 TIAM2 ZWINT ATP8A2 SLC1A7 PWWP3B CMTM3 ATG4B SGCD PNMA2 IFFO2 BPNT2 GAS1 ASGR1 CTSH IGFALS BIRC5 H3C1 EIF5B CD8B VASH1 NMT1 S100A1 RTL5 QPCT PAOX ALDH4A1 GINS2 H2BC3 VDR PRNP TMEM171 ZNF441 CPZ TANC2 CAMK2N1 CFD RNF24 RNF180 TNFRSF10B PYCR2 ZNF618 BAHD1 TCERG1L ANXA1 DUSP28 PROS1 VIT SNX5 CKAP5 DIRAS3 LAMB3 ZNF658 DEFB124 IL4I1 GOLGA8A TNNT3 ADH1C ICAM5 FNDC1 ANTXR1 PGAP4 IER3 TRAPPC4 HBM INSYN1 GPR162 ZNF763 MICOS10-NBL1 NFAM1 DNTTIP2 KLK11 CDC45 PNMA8A OSBPL1A IRS1 KIF22 RDH5 TMC6 ARG2 DPP8 CFAP96 CDH13 GADD45B PDK4 ACADL GRB10 PLXNA3 GDE1 LSP1 DIO2 FOXJ1 ST6GALNAC2 SRP9 SHC1 TNFRSF11B ENPP1 ATP2C2 SRL RARRES2 PLAG1 PALM3 ANKRD37 SERHL2 KLF2 RIMS3 CYTH3 IGF2 ACOT7 HBA2 GLT1D1 OSBPL10 PHYHIP SCAMP3 PSD PSORS1C1 CCDC88B BCL2 CCDC127 FAM43A PRRX1 EIF2S2 LOXL2 ODC1 RBM8A SMAD9 MET DTX4 MGAT4A CLIP3 WFS1 ERP27 RRAD EPHB3 RIMS4 FYN SNX25 TK1 PCED1B IFIT2 MEA1 DLG2 RHPN1 PAK6 SORBS2 MPPED2 AK1 DRAM1 AMIGO2 RGS16 LYPD5 ARL6IP5 BMP8A SLC4A4 LTF RHOU HSPA4 TNFRSF12A DOCK11 JAK3 AKIP1 CTXN1 TCIRG1 CYP1A2 AGPAT4 GOLT1A NMB CNTN6 CTSK C1R SCGN GFRA1 RELL1 SYNPO SLC47A1 EFNA4 ALAS2 ANGPTL1 MYL12B TMC8 TPPP MLLT11 BTBD17 C11orf58 MRPL45 FBXO2 SLC19A1 AMFR PNMA1 ERAP2 SEZ6L2 GAB2 EBF3 GULP1 MFAP5 PARP9 ERFE TCF7L1 SH2D6 MAPK1 NCAM1 LEMD1 NACC1 TM7SF3 CBLN3 SAC3D1 SPX GHR COL4A1 S100A6 BEX1 ARPC2 KIAA2013 RPL18A MIEF2 CRLF1 SNAI1 TSLIG3A CCM2L COL27A1 ACTR3 H2AC6 DHX30 COXFA4L3 DGKD IGFN1 KCNJ15 ANKHD1-EIF4EBP3 VSIG10 NPDC1 MALL GRAMD2B C14orf132 SHISA3 MED13 TGFBI VIPR1 FHL1 INMT KTI12 GDF15 PAX8 ENTPD8 ADRA1B ABI3BP CENPM FAM110A SULF1 SFTPB PTGDS BLNK FCN1 PCNX2 LAMP5 CCND1 PLEKHA6 CPAP ARC LPL PI16 PDLIM7 ZDHHC16 UNC5B PPP1R1C ATP7B CXCL14 VSIG4 CHST2 SMIM14 STEAP2 LKAAEAR1 TRMT9B UTP11 MSH2 C8orf48 CA11 ZFYVE28 PRELID3A TAFA5 CFAP107 NXF1 SETDB1 SSBP2 SLC26A7 PPIA GJA4 LMNA MPZL2 CPXM1 FAM180B LONRF2 MT1H CD55 NUGGC C8orf76 ILK TLR2 PFKFB2 KIAA0408 TSPAN5 IRF5 CLIC5 PXYLP1 MANEAL USP53 CHMP4A FHL2 IL17RD CYP4B1 DCN TYRO3 ATP10A SPP1 MRPS6 SIPA1L2 SYTL4 FCGR3A TNXB RPRD1A RNF139 SFRP4 ARHGDIB PCLAF HRK SCARA5 MERTK GSTM1 TGFB1 ARID1A COLEC12 SMARCB1 GSTM5 CX3CR1 FOXQ1 ACOX2 IGFBP3 NANOS3 UGT2B10 MIOX TPO SOX13 CKLF CXCL12 DCLK1 EMC7 PHYH FOXO3 GCHFR ZFP36L2 COPZ2 TLE4 YEATS4 HCRTR1 B4GALT3 RAB5IF REEP2 DEAF1 FOXP4 TMBIM6 DRC1 IDO1 SCARA3 AZIN1 ZFAT DEFB1 MYCN LARP6 RAB27A TLE1 PPP1R3B CTNNB1 BTNL8 ALG13 PCP4 CUL9 ACOX1 CCT4 CCDC9B FOSB MTSS1 NRIP1 CCN1 MROH7 EDN3 LEF1 MT1G EVPL BMERB1 RYR1 CCNB2 CLMN KCNS3 ALOX5 MGST2 LTBP1 ROM1 PDHA1 H2AC21 DYNLRB2 LAT2 PCOLCE2 RBM34 SORD P4HA2 LDLRAD4 CIT ITGB2 MYOC CCAR1 SCN2B TACO1 FBLN2 CD83 ALOX15B DAP SPARCL1 NCK2 OSCAR MDH1 SOX3 NCSTN ELMO3 HES6 ST6GAL1 TESC UCN PFKFB3 CRB3 CD44 DUSP1 SLC67A1 RUNX1T1 ANKRD35 HPN ULBP1 GLT8D1 FAM110C NUDT4 NCCRP1 MAMLD1 THG1L ADM2 SLC1A1 RAMP1 KRAS P4HTM CRABP1 PRR15 TACSTD2 QSOX1 CC2D2B FAM178B PTP4A3 ADARB1 CHST1 DHCR7 RNF212 FASTKD4 JAG2 GCSH GSDMB SLC38A1 TCF7 LYSMD2 BCL7B PPP1R21 COX6B2 MAP2 PLEKHJ1 CDH2 SRF CKAP2 NARS2 OGN CSGALNACT1 CARNS1 SORCS2 BAX PPP2R2D INHBA CBX2 ENTPD3 SPOCK1 PTPRE C2orf81 SWAP70 CFAP251 DOLK JDP2 TBC1D2 SFRP1 SCG5 NDRG4 KIF19 GOLM2 PSMD4 MYCL ANXA3 PNMT FANCI KRT27 POLR2A CTSV SLC43A3 ATP2A2 DCDC1 ITPR2 LRRFIP1 MPV17 PLXDC2 SERPINA1 SLC13A3 FAAH2 RABEP1 MT1F IL13RA1 HSPB8 SEMA3B TNFSF13 FNDC3A CCDC85A GPN3 GNG11 NICOL1 CAPN3 LYPLA2 CFHR3 ARHGAP19 PLA2G7 APOC1 VAV3 B3GAT1 FMOD FTCDNL1 SLC39A14 OCA2 PASK CDC40 MXI1 ALKAL2 LIFR S100A8 ETV1 SLC30A2 DPP4 TNFSF10 TRMT11 PLEKHG4 GGCT CHAF1B BMAL1 AP2S1 NFKB1 VSTM2L TSC22D1 IGSF21 PPM1N BAG2 TMEM108 PAPSS2 SLC4A11 IRX2 DOK7 HGD LRRC75A DHRS3 SLC35F3 KCNIP4 SZRD1 NUPR2 G0S2 VWCE FTL ANGPT1 AVEN PRR7 MRC2 ESR1 VCL GZMB SPON2 KCNJ13 SAMD4A ATP1B3 MVP GPC3 PSD3 FAS CENPF EMP3 IGSF9B EFR3B RCAN1 NTN1 APOE SETBP1 CMYA5 IGFBPL1 FBLN1 ZNF880 LAMP2 CLPSL2 COA5 EHD2 NOP16 NTRK3 TLCD1 C1QL4 MRPL14 SLC26A11 S100A11 RINL CERT1 SLFN13 MEGF9 HLA-A SNX22 SNRPD1 HLA-DQB1 HLF MDK CD36 LOC728392 HNRNPA1 HEY2 TNFRSF10C SHISAL2A NGEF CAV1 MEIS1 PRKAR2B AIF1L COL4A5 PSMD6 SYT7 CLU PBX4 CFI ADGRG1 MMP9 SENP5 STARD7 ZMYM1 SFRP2 RAB15 DUS1L GALNT7 PKIA PSMD14 TEX10 COL13A1 PDCD4 HBG1 STMN1 BMP2 TMEM44 LPAR1 KRT15 MCUB MAP2K1 TBX1 RADIL SPMIP6 COL23A1 HLTF DOK5 MTHFR SLIT2 IKZF4 ATF3 LUC7L2 PLA2R1 STARD13 PDE5A FOXA2 C1S NMNAT3 H2BC9 SERTAD1 MFAP4 SOD3 CSTPP1 GARIN5A TRIM47 HRAS VMO1 RECK SPATA18 NR4A3 TAS1R3 CD58 ACP6 ETHE1 FBXO41 EFCC1 HSD11B1 ADK PALS1 JAM2 EFHD2 WNT4 DDB2 ACSS3 SULF2 TMEM139 SIPA1 LARP1 SYTL1 LAD1 TBCD PICALM PPARG DNASE1L2 IER5L BAZ1A TDRD12 GRK2 ACKR3 COTL1 BCO2 TIAM1 PTK2B RARS1 NFE2L3 ZFYVE27 RGS10 PRDX6 ENTPD1 CRHR1 DES LIMK2 CA4 NKRF CFH BCAR3 H3-3A NCMAP ARFGAP2 NPC2 SNURF TMT1B NPR3 C2CD4C GLIS2 ULBP2 PLAC9 HBQ1 NOP14 IGFBP5 ICAM1 HBB CLCNKA CCL21 FAIM2 HK2 NDC80 CLDN2 RASD2 GLDC SNX6 CSF1R GPX3 FXYD5 TIMP1 ADAMTS9 HLA-DQB2 NDUFA6 ATOH8 EMILIN2 CCDC146 UBE2D2 RAC2 ALDH1A3 VDAC2 IGFBP6 WASL SLC7A2 TFF3 KDM4A GRIN2C STING1 ASPHD1 ZSWIM5 ZFPM2 POLR2H TRIM45 PRKCH NAPSA DIO1 ABCC6 MFSD2A PSMB2 CAVIN2 SLC26A4 GSTM3 SCARB2 ATIC COL4A6 POMGNT1 MYO6 GTF2E1 NUDT5 LMO3 CYSRT1 LCMT1 PLAU SEPTIN9 RAB11FIP3 PAFAH1B1 EFEMP1 ERBB3 ZNF92 RPL31 ITM2A OCIAD2 AQP5 NALF2 JUN USB1 ABLIM1 SEL1L3 PRKAB1 INPP5K NINJ1 XPR1 RNFT2 AGT ZNF207 GNAO1 SCUBE2 SERPINA3 DDX60 INHBB RFC5 CHI3L2 TTF2 MFSD11 OLFML3 PLP1 RPS27 CST6 ADAMTSL2 ARHGAP6 USP35 SEMA4C NKAIN4 MOB3B YY1AP1 GPX4 NUAK2 DUSP6 HARS1 LCN6 LAMC2 PAX9 TMEM43 ADGRV1 ICAM4 WNT11 GADD45G CTH PARP1 KCNJ2 BID CDH3 MAFB RSPO4 TYMS BHLHE41 KCNK17 IKZF2 CDKN2C AGR2 NUPR1 TRIM65 STAT1 SLC52A1 GFUS BCL2L11 NEB RRP9 LEPR SGPP2 TUBB2A ARHGEF10L TRIM14 EYA2 HIGD1B BBOX1 SEMA5B CITED2 NAIP CORO2A LRCOL1 DHDH MAOA HERC4 TRABD2A CRABP2 SGCB SPINK5 CYBC1 ZBED2 FAM20A NDUFB2 ACVR1 CBL SERGEF CAMK2N2 RERGL PBX3 FAM3B DUOXA1 HAMP EID2 PRR29 RASSF5 RNF220 SH3GL1 DUSP4 PDZRN4 EPB41L4B DPP6 SLC29A1 RGS3 SERPINF1 TSPAN1 GAS7 FGFR3 AKR1C1 PKMYT1 RGS2 CCL14 CEACAM20 BBS2 JPH1 MACROD2 ACSM5 STAT6 NDUFS5 B3GNT8 ETNK2 RPS6KA3 CWH43 ACO1 DNPH1 NALF1 CNFN HKDC1 PRR15L ZNF775 MORC4 PSME4 H2AC15 ASF1B HBP1 PLCE1 DUOX1 ENTREP1 CYTL1 SLC25A19 TMSB15A PDHB HS6ST2 SNAPC5 CHN1 FGL2 TCEAL2 RARRES1 FAM120A MYO7A OGDHL ZMAT4 PLA2G5 PDGFRA GUSB COMP TDRD10 PHLDA2
